Paper: PMC11289143
Gene lists read by software from the paper's tables and supplementary files (Rummagene). Names were converted to human gene symbols, whatever the organism studied; row order is not kept.

Column: 41467_2024_50882_MOESM3_ESM.xlsx-Sheet1-SEPT8
Genes (22): SEPTIN3 MARCHF8 MARCHF11 MARCHF7 MARCHF1 MARCHF9 SEPTIN7 MARCHF2 BHLHE40 SEPTIN5 SEPTIN11 MARCHF6 MARCHF3 SEPTIN1 SEPTIN6 SEPTIN9 SEPTIN12 MARCHF10 SEPTIN10 MARCHF4 SEPTIN4 MARCHF5

Column: 41467_2024_50882_MOESM4_ESM.xlsx-Sheet1-Unnamed_0
Genes (539): PPP2R2A SIAH1 PQBP1 OAT SUCLA2 HSPB1 PRDX6 PSMD4 GCDH DRG2 PARK7 HSDL2 CENPV CHERP TRA2A MLST8 LMNA ACAT1 ACOT9 DSC1 NDUFS3 LARS2 STAU1 PPIA EIF3D HNRNPAB NPM1 NDUFA10 DDX50 CRNKL1 NSUN2 DHFR NHP2 POLH MTREX CCT6A SNW1 MCM3 LMNB1 CLPX HNRNPM HDAC1 RAB2A CCT5 SELE CTPS1 BCCIP SMN2 UTP18 AAR2 IMPDH2 VPS51 NAA10 MCM6 RRP12 RBM22 LSM12 FASN CWC15 DDX17 EIF2A STOML2 ACLY HDHD5 HPF1 PLK1 IARS1 NKRF HNRNPC ZFR SYNE1 ESYT1 ERP44 MAP2K1 FDPS DNAJB6 EEF2 MPDU1 RAB11A HCFC1 CSRP2 MSH6 XPO1 TUBB SNX2 GGCT RAN EWSR1 MCCC2 EIF3F FUBP3 TRMT5 CDK2 PELO BUB3 XAB2 ELOC POLDIP2 SF3B5 PIP SRSF5 PWP2 HNRNPF DHCR7 ZNF512 ILF3 WDR75 NEDD4L PHF5A NAA15 BTAF1 DHX15 TWF2 TBL2 SMC3 VCP CLASRP PTBP1 RACK1 HBB PSMD3 DCD YIF1A SF3B1 TRAP1 DSTN DDX5 AKAP9 PRKDC ADH5 SSR3 WDR1 ATXN10 PPT1 PARP1 PPIL4 NOL11 FLNA ANXA2 PHGDH MAGOHB PRDX5 PCNA LTF DDX56 PRDX3 GNL3 SMC1A PSMD2 SF3A1 SBSN COPG1 PPM1F QTRT2 EIF3B DDX54 RP9 NFS1 MOV10 VPS29 PCBP3 ELAVL1 UQCR10 ALDH18A1 HNRNPH1 HAX1 ABCE1 DDX23 EEF1B2 UBA3 SMC2 MATR3 NUP160 PTBP2 PYCR2 SFXN1 HM13 HDDC2 GAPDH TIMM50 DDX21 FAHD1 VDAC3 RBM5 UBE2N SNRPD3 POLD1 GMPPA RBMX DIS3 HS6ST2 CPSF4 MT-CO2 DNM2 SLC1A5 EIF3I MYSM1 CAND1 AHSA1 CSK DDX47 FSCN1 TAF15 HIPK3 CSE1L DDX1 ARPC2 HPRT1 CCAR1 FABP5 MAT2B LMNB2 TUFM NOP56 ARHGDIA PRPF19 DDX39A ZC3HAV1 DHX30 UTP15 IDH3B KHSRP ARL2 PCMTD2 TOMM40 ABCF2 GFM1 AK6 SNRPD2 RBM4 CDC40 RHOA SND1 SSRP1 UPF1 TSNAX RBM17 HNRNPA3 SRSF10 RTCA PDCD6 GFPT1 TOP1 GSK3B UBL5 DDOST ARPC4 UGDH SART1 PRPSAP2 XRCC5 RAD51 EEFSEC TOE1 CSDE1 FXR1 PYGB DAAM2 RFC2 HSD17B10 NOP2 SURF6 ACTG1 SNRNP200 CAPRIN1 NPM3 DDX6 STRAP THOC3 BUD31 AIFM1 UTP6 WDR36 PKP1 PMPCB SNRPD1 HNRNPU TCERG1 SRSF3 RAB13 CLTC RBM10 SLPI TUBG1 HADHA ALDH2 LIPI GTF2A2 SF3B4 SRSF7 PFKP PGAM5 HBS1L GMDS AP3M1 TSLIG3A H2BC12L NTPCR RAB5C DSG1 NOP58 WDR46 CPSF6 PYGL RTCB CCT2 EMD VDAC1 RBM14 G3BP2 PABPC1 ITPA CIAO1 EIF3L NAMPT ZNF91 ILF2 RAB5A H1-10 SFXN3 ETFA NUCLEOLIN POTEE SPCS3 SCN2A SFPQ RAB21 POLR2B RAB6A DDX18 SRRM2 COPB1 OXSR1 RBM28 SPOP NONO EBNA1BP2 CAD NAXE HNRNPL TOP2A HSPD1 SF3B3 PPIL1 MSH2 CANX ADSL GMPPB CHORDC1 U2SURP RHEB CPSF1 DUT RBP2 NUDT21 PLRG1 AHCY PRMT1 XRN2 NIPBL U2AF2 PSMA8 KPRP SF3A3 FBXW11 PDCD11 CDSN CPVL CDK5 DDX3X FAF2 NACA FMR1 CBX3 PRPS2 PPP1CC PINX1 SEC24C NOLC1 RCC1L PRDX2 EXOSC5 AP3S1 EIF2AK2 LARS1 PHB2 WDR43 HK2 EIF3E PABPC4 CLEC4G DDX19A NPEPPS VPS35 AGPS IPO5 MCM7 CMTR1 ACTB DCAF13 AQR TLE3 SRPK1 DBF4B HSP90B1 ATP5MG UQCRC2 FUS P4HA1 RBM34 DYNC1H1 ZMAT2 OSTC HSPA9 KRR1 HNRNPA2B1 SEPTIN2 NME1 UTS2 RNPS1 XRCC6 TKT LDHA STT3A BLMH EIF3C POF1B UQCRC1 MTHFD1 UCK2 DCAF7 PRPF31 PLOD1 L2HGDH RCC2 PRDX1 RPN1 KPLCE CSNK2B CPSF2 DCTD MCM2 SEC61A1 BCAS2 SAP18 PCNP SF3B2 SMU1 NDUFS7 CDK1 ARCN1 GAA PURA MTHFD1L CDC20 WDR33 KYAT3 COQ8A LDHB CTSA NAT10 AP2M1 MCM5 MIF AIMP2 EIF3A PTBP3 AP2A2 WBP11 POLR2A HNRNPK PIEZO2 EIF3K LRPPRC TOMM22 STK26 TIPRL ACAA1 PRSS3 WDR3 U2AF1 GARS1 NUP93 TBL3 NDUFB9 DLD TRIM28 ALDH7A1 OLFM4 RBBP4 PFN2 AKAP8L PHF6 ASNS PCBP1 GALK1 NSF TIMM23 SF3B6 ADRM1 EIF6 MCM4 ATP5PO KARS1 MFAP1 MSRB2 CAPZA2 BAG2 PRPS1 UTP11 SLC25A10 RBM12 SAE1 IMMT KIFBP CTBP2 OSGEP RAC2 IRS4 FXR2 RBM15 EEF1G POLD2 TGM1 TGM3 HADHB TTLL8 SF3A2 SPTBN1 HAT1 HSD17B4 CCN6 HNRNPR KPNA2 CDC5L EHD4 CBS DHX9 AZGP1

Column: 41467_2024_50882_MOESM7_ESM.xlsx-Fig_1e-Unnamed_2; 41467_2024_50882_MOESM7_ESM.xlsx-Fig_S1g-Unnamed_1
Genes (7): PEX10 WAPL SF3B2 AURKA WEE1 LSM7 XRN2

Column: 41467_2024_50882_MOESM7_ESM.xlsx-Fig_S1f-Unnamed_2
Genes (613): BNIP1 TRIR ZNF184 NDUFA11 MLN ATG12 B3GNT6 DOHH ACO2 SLC12A9 SMIM3 KATNB1 MPEG1 ZNF213 CDC40 POMGNT2 UXT SRRD CRCP EDF1 MVD MLLT1 TP53RK BORA PNISR OR1I1 KREMEN2 CITED2 PHOSPHO2 SIPA1 CDHR2 PPP1CC SLC45A3 ACSL3 PSMD7 CD74 CCNB1 DBN1 CABP4 TBCE TRIM47 CTCF RBMX DAG1 TCF7 DDX41 ZFP14 ZNF80 SPACA4 OR9Q2 KAT2A SLC3A2 DNAJC2 CENPP TRIM50 NCOA4 KMT5A RAB22A GAS2L1 FERMT3 POLA1 TRAF1 ERGIC3 GIMAP4 BLM PAQR6 ABCB7 C14orf119 CPNE8 ABHD3 CPOX RNF40 IQGAP3 OTOS CARTPT EPG5 SPEG DERL1 POLR1D PGD SECTM1 USP9X KCTD10 FOXRED1 P4HA2 TSSK3 TRMT1 YJU2B IL17B DRGX PCYT1A WEE1 TMEM239 ZMIZ1 RERE FSCN1 ZBTB9 RBM28 C2orf81 JADE2 DCD HK3 SNW1 NASP ATRIP U2SURP ZNF443 CENATAC USP19 RBM48 TFB1M NPRL2 GNG3 CHAT SLC6A8 PLCXD2 EPB41 NSD1 HORMAD2 ST6GALNAC2 HDAC1 C5orf15 CPNE5 DDX54 PPP3CB DCTN5 CAP1 MED16 SV2C TMEM179B MAP3K11 DEFA5 SCYL1 RAPGEF3 OR2Y1 DDX27 SCN8A EFNA3 XAB2 ATP10B ZBTB3 BBS1 ESPNL FBXO41 OR9A4 CSN2 MBTPS2 MAP3K19 CDH26 TLR9 HAUS1 DCAF1 FAM13C KIF1A GLE1 IPO4 TTLL8 SH3GL1 HTRA2 SLC6A1 NRSN2 HSD17B4 RRP9 PAGE5 DAPK3 NDUFAF1 TUBG1 OPA3 TIMP3 ADCY7 WBP11 RHCE EGR1 COX6C TMED9 RGS14 FABP4 TUBG2 SULT1B1 IMPDH2 EXOSC7 OR2T6 PHAX RSAD1 GAS2L2 CENPQ PCBD2 TMEM259 SSH1 NDUFAF4 ODAD3 ZNF143 HAUS7 ENTPD1 ASPRV1 CD160 TJAP1 UQCR10 S1PR2 MYRF RSL1D1 MAPK8IP3 SEC14L4 TSEN54 CYP4F22 ADGRD2 PDLIM7 PEX26 HYPK PLRG1 CHEK1 SH3BP5 FDPS ARK2N RBL1 ATP6V1E1 ECD EIF1B CEP97 OGT MYBBP1A TUBGCP3 OR8D2 SIRT6 SF1 ACOX1 DMRTA2 PPP1R12A CSGALNACT2 SMPDL3B MCM6 SPOCK2 C6orf120 OR4D9 SLC25A28 NRXN2 ZBTB25 MAGOH SLC35E1 CALCRL PLAAT4 CSK SPINK8 G6PD PDCL ART1 CC2D2B DARS1 NKAP PPP2R3C CPAP KCNJ4 FABP6 ORC4 RBX1 MTHFD1L MRPL9 SIN3A MRPL12 ABCD1 SST PHOX2B RPS15 SEC11A RAD18 TIMM10 TOR1AIP1 C9orf153 DDX50 ZNHIT3 LHB HOXC4 GLIS1 CDCA5 HEXIM1 PRR5 CIB3 NFKBIZ MTA2 NXT1 CFAP92 PRCD PIGZ THAP7 SUDS3 ADPRHL1 PRKCI PLEKHM1 TMEM263 JAKMIP2 AMD1 USP21 C3 TENT2 SSRP1 NGDN ZNF660 C8orf58 TRA2B DNAJB14 VSTM2B NDUFAF8 AKT1S1 TRERF1 MYO18B PRXL2A PRRT4 DLD OR1L1 FUT3 BCAP31 HEMK1 UBXN2A ALG14 WDR12 GSK3A TOMM40 NBR1 NUP93 XKR3 PDE1B OR14A16 CRPPA PIGH ITGBL1 OR2B2 HSDL2 OR12D2 NAA38 HID1 ZCCHC10 ARL10 RASGRP2 CXXC1 RPS6 GFM1 KRTAP10-7 AUP1 HOXB4 RNF113A FXYD6 CBY1 CAMK2N1 RBM4B PARN POU4F2 GABRP LGALS9 DDR1 ATP5PB NRG2 ADAM11 CRIPT GPR161 KCNK4 SHFL CBY3 TMEM61 DHX16 MAML1 MED30 GJB7 RDH5 SLC66A1 SLC34A1 TRIM7 FKBP6 APOBEC3B MRE11 ARRB2 PRP4K IL17RA P2RY2 FAM229A LTAP1 PEX1 CRB3 MIS18A PRR21 WAPL ATF7 PRCP CD28 HECTD3 TIMM17A PARP3 APOL4 NEMF SHISA5 MTX2 DPM1 CCSER1 SIL1 ARL6 AGGF1 COPS5 UROD TACR2 ELMOD3 ETF1 HCAR2 TYMP DPPA5 TSR3 HSPA4 UFD1 ATP6V0E1 CDC42SE1 USB1 PPP2R5D LYRM9 ERBB3 NOC2L SLC71A1 BEND6 MAT2A OR9I1 B3GALT4 GLYATL1 OR14K1 CLIP2 GOLGA2 FUBP1 JPH3 ZBTB7A HSD17B10 NAIP SMNDC1 CWC27 GHITM STARD3 IER3IP1 TMEM270 ZMYND15 PHF23 CUL3 SACK1D SNRPD2 CCND1 SDHB SYCE1L RANBP2 TWF2 COX15 SUGT1 SLC39A7 PLK5 DNTT CYRIB TRUB2 TMEM210 GALK1 FGF22 SUPT16H RFX1 FBLIM1 IK KRT84 C11orf24 YJU2 MED28 MDN1 CYB561D1 LEFTY1 CLGN SHOC2 EIF4E TENM2 BMP7 ADGRE2 ASCC1 KLF5 GAREM1 POLD2 TREH GSPT1 GINS2 ZNF844 DACT3 FADD GTSF1 ALDH16A1 EP300 TRMT10A ERP29 NUP98 HARS1 POLN GNA14 PXN PEX10 GOLGA7 SNX13 DORIP1 CLEC3B CHERP PTPN11 SKIC2 IFNLR1 TIMM29 DDX6 FANCL HARS2 ZNF517 LINGO3 KIF16B BICDL2 CDK20 KLHL35 ATP8B3 PACS1 KRI1 NEUROG3 NSUN4 GJA4 HSD11B1L KCNA2 VAC14 SAMM50 COMP LTV1 NOSIP ZNF574 TMEM174 ABCB5 MTHFD2L SNRNP40 SMC1A FAM110B CCDC159 THRAP3 FITM2 LARP1 GOT2 SF3B2 PITPNM1 CASKIN2 HOMER3 TIGD3 RAB24 TMEM234 PEX6 NPW PEX2 JUN HSPA14 IFRD2 OTX2 NDUFB11 FXN ABHD14A OR5B12 OPA1 PEX3 NUMA1 CKS2 POLD3 MYLIP HMGXB3 OSBP PSMD12 ATP2B2 FAM174A FAM241A CHD1 UBA3 KLHL12 ASPM PPRC1 MICOS10 INSM1 NDUFB8 SLC30A9 RBM5 TMED7 CHAC1 DICER1 CIP2A HIRIP3 GCHFR YRDC NFU1 DDX5 REG4 DYNC1LI2 ZNF511 TDRD15 OTUD6A CTSS NOLC1 KIAA0825 LIAS DYDC2 AHCYL1 ZNF510 BTBD18 RBM34 PCMT1 ATP5MC1 SNX32 MRPL15 FKBP8 GALNT10 SHROOM1 AURKA TERF2 TAAR6 IDH3A TMED2 CYP2S1 POLQ PSMG2 ACAD9

Column: 41467_2024_50882_MOESM7_ESM.xlsx-Fig_S1i-Fig_S1i
Genes (63): CCNA1 PSMD9 TP53 PSME3 PSMC6 PSME4 PSMB2 PSMD13 PSMB1 CCNA2 PSMD8 UBB CDK2 PSMB6 PSMA3 PSMB3 PSMB9 PSMC2 PSMC3 PSMA4 PSME2 PSMB4 PSMD7 COP1 PSMB10 PSMB7 PSMB5 PSMD11 PSMA6 PSMC4 PSMB11 MDM4 UBC PSMD14 PSMD1 PSMD6 CDKN2A PHF20 PSMC1 CCNE2 PSMC5 PSMD3 PSMD4 RPS27A MDM2 CDC25A PSME1 PSMA1 PSMD2 UBA52 PSMA7 PSMA2 PSMD5 CCNE1 CDKN1B ZNF385A PSMB8 PSMA8 PSMA5 SEM1 PSMD12 PSMD10 CDKN1A
